Source: Rummagene, which extracts columns of genes from supplementary tables. Genes are given as human symbols even where the study used another organism, and not in the table's order.

Genes (11): BBS9, C12orf57, C2, C3, C4A, C5, C6, C7, C9, PLAC8, SUPT20H
Column: pone.0244617.s001.xls-table3_4_6_7-table3; pone.0244617.s001.xls-table3_4_6_7-Unnamed_10
Caption: (XLS)  Click here for additional data file

Paper: PMC7895418
